Source: Rummagene, which extracts columns of genes from supplementary tables. Genes are given as human symbols even where the study used another organism, and not in the table's order.

Genes (1783): HOXA5, FCGR3B, ARHGEF28, RNF220, BTN3A3, CTNNAL1, PLAGL1, SPOCK3, NTS, CYP4F11, JADE3, CEL, TFRC, ETFB, COL5A1, GRK3, DUSP2, NXN, LOXL2, SH3GL3, MKRN2, PGM2L1, XPC, CSAG1, PRKCQ, NCAM2, FIBIN, NEIL1, NUDT14, RNF122, SP100, PLIN4, CALB1, B4GALNT4, GEM, C12orf75, ZNF792, IGFBP4, ABCB6, MMP1, SLC30A3, DDX53, M1AP, EDIL3, RBPMS2, STK32C, ZMIZ1, SLC9A9, FHOD1, DRAM1, BHLHE22, RPL22L1, MAGEA3, GPD1, CHST10, GNA14, PIGR, PWWP3B, COL4A6, S100A1, TINAGL1, GRIA3, TMEM237, FYB1, PRTFDC1, PAPLN, EMP3, HTR2A, PRSS21, ARSJ, NYAP2, ACTL8, FAM221A, CD300A, PFKFB4, RARB, RNF182, STARD9, DTX3, GAP43, TNNI2, VANGL2, PARP11, FN1, EGLN3, LRRK2, BMP8B, IL6R, GPX2, SCARA3, RGS2, RAF1, ADAM23, TRPV6, FLT3LG, MOCOS, CSF1R, GPC4, CHSY3, BICD1, SPACA6, FEZ1, HELZ2, CDCA7L, STARD4, DQX1, MYL9, CYP2C18, C1orf21, IFNE, COCH, LUZP2, TNFAIP6, GJA5, HMGA2, SLC9A2, SLC25A21, IFI6, ZFY, TCF4, COL3A1, ROBO1, TNS4, PODXL2, ACVR1C, NHLRC1, XAGE2, PCDHGA10, TPD52L1, PLAT, RTP4, FCGR2B, N4BP2L1, CGREF1, S100A3, TM4SF1, PDGFRL, LMO3, CAMK1D, CHRM3, TFCP2L1, EPHA7, GSDME, PTN, TMEM74B, GSC, PRKG2, P2RY1, SLCO1B3, STING1, MMP13, TJP1, TSPYL5, ZNF433, WASHC2C, SEMA3A, GLB1L2, HUWE1, CDC37L1, RASSF9, XYLT1, C9orf152, ALDH3A1, IKZF3, NIBAN1, NBEA, LIPK, ZNF71, VEPH1, PHF21B, VWDE, VGLL1, HECTD2, LMCD1, CNTLN, BRD10, AGMAT, IL12A, ANKRD50, DMC1, PARP10, NEFM, GSTM4, FOXE1, STEAP4, CCBE1, TRIM17, KCTD17, FAM184A, CHRNB1, MCAM, PCDHB6, FAP, UGT1A9, JAK1, SYT7, PTHLH, PLEKHO1, ZNF516, ATP2C1, SIM2, CTSW, IGFBP1, HOXB13, EGR2, FBXO27, FZD10, B4GALNT3, COL4A5, SEC16B, DOCK3, CYP1A1, AVPI1, MSX2, RPS6KA2, ZNF483, GPR137B, ABLIM1, FBN2, KIF12, FOXE3, IFI35, C1orf56, TRIM7, DGKB, FAM174B, CRLF1, CFHR1, SGCE, TNFSF10, PDE4A, CDH3, ZNF665, KREMEN1, PMEPA1, COL1A1, CDH2, PDZK1IP1, PIAS2, MEIS3, POTEF, CASP1, MAGEA6, AKT3, SLCO6A1, PDE4D, NEURL1B, CDK2AP2, BDKRB1, SULT1E1, ZNF215, GSTA1, MOXD1, MAP1LC3A, SGCB, SMOC1, WFDC2, CYP11A1, SLC27A2, OLFML2B, P4HTM, RRAGD, SLC2A13, SCN9A, FSCN1, GNAI2, SETD6, MRAS, PPARA, PARP14, NEXN, EIF5A2, OLFM4, KHDRBS3, ATP8A1, HOXC6, PDE3B, TET1, MAST4, MACROH2A2, ADAMTS12, H3C12, PTPN13, S100A4, CDIP1, CABLES1, SLC1A3, NAT14, FERMT2, SNAI2, MMP19, BACE1, ALPP, NPR2, PXDNL, NSUN7, GPR15LG, F3, GSDMB, MMP28, A4GALT, COL28A1, TAS2R46, MMP16, RAB31, RRAD, LRATD1, PCDHB7, HMGN5, SRGAP3, STON1, NEDD4, GPR63, BLNK, SMARCA1, IL36G, LIN28B, GLRB, TGFB2, UGT8, FSTL5, SLC75A1, RAPGEF4, ADH1C, SDCCAG8, TOX2, ULBP3, OR4M2, RHPN2, KCNJ11, EVC, SACK1A, MAGEE1, ZNF415, GJB4, SNCAIP, FOS, RTN2, ZNF470, SCPEP1, PCDH7, CEACAM6, GRAMD1A, RECK, SH3KBP1, SDR16C5, L1CAM, LMAN1, SLC2A9, ADTRP, ALOX5, HNF1B, IL18, PGF, IGFBP6, CYP4B1, ATF7IP2, RBM11, GSDMC, HTRA1, SAMD9, CFB, RHOV, TAPBPL, ALDH7A1, PPP1R13L, TAL1, FSIP2, DISP2, KRT6C, EDAR, HOXA6, CEP112, HIC1, IFI16, TRMT9B, AAK1, PGGHG, APOL4, CLDN16, GLS2, PDK4, CCDC174, HNF4G, HIPK2, CST4, CIMIP2C, AQP1, PSMB8, HSPA6, FOXD1, FOXL1, ALDH1A2, IVL, ETV5, PDLIM3, LAPTM5, UST, SRGAP2, RBM23, SPIRE2, MEST, UBR4, PROSER2, HBE1, CAPN14, TNS1, PLLP, REEP6, UGT1A8, NINJ2, UBA7, ZNF334, LDOC1, DUSP9, RASSF2, THSD7A, CALML3, PLBD1, NLRP1, PRTG, LIPE, CSRP2, CAMK2B, ZC4H2, NRP2, PDE9A, PLEKHG2, AFAP1L1, ANXA1, EFEMP1, TSC22D3, VGLL3, FAT2, PGM5, CHML, BCAM, DAPK1, FGD2, VASH1, ZFP57, TBL1X, NID1, CAPNS2, VGLL4, RUNX3, MAN1C1, GMPR, CHCHD4, SPATA18, SDF2L1, KATNAL2, LGALS3BP, ZNF582, ANKRD13A, FAM3B, ZFHX4, OVGP1, FHL1, PIK3CD, LRAT, REG1A, DYNC2H1, FAM117A, SEMA3F, CMBL, C5orf34, PLB1, CSF2, KRT5, PLEKHH2, RAPGEFL1, SYNM, LXN, NDUFAF1, DUOXA1, LIPC, DENND2D, PLXNB1, FGD1, PLEKHG5, RSAD2, NRP1, DAPL1, PFN2, NR1H4, CAPG, MAP7D2, CAPN3, RBP7, H3C7, TSEN2, MGST1, RELN, FOLH1, MX1, RBP4, IRF5, DCAF12L2, DUSP7, HAPLN3, TLR4, ZNF555, PSMB9, STX11, KCNK15, ZBTB10, ENPP1, AGR3, CRABP2, AKR1B10, CCL5, CCNI2, KCNJ2, LZTR1, SBSN, RASD2, CYP2S1, MMP7, ACOT2, IL18R1, ZNF875, KDM5D, NRN1, GREB1L, NDUFV3, TRIM22, MAGIX, CARD16, PPFIBP2, IKBIP, CD44, EVA1C, SBK3, TACC2, HMGA1, ARMH4, ABAT, TBX3, HOXC13, UGT1A7, DHRSX, POPDC1, SYT1, DHRS9, LAG3, ACSF2, EHD3, ZNF175, NRARP, REPS2, C17orf67, GGH, ST6GALNAC3, DUOX1, KANSL1L, DET1, PIK3CB, NEDD9, LY75, DKK3, SNX21, PRRG1, CCDC73, HPSE, SPRR3, RRM2B, NXT2, PRR16, CPPED1, CYP4Z1, RNF208, DCLK2, GALNT18, PPFIA4, TP53INP1, IFITM10, SEZ6L2, DZIP1, IL36R, STAC, PTGS1, GNL3L, GCSAM, SOWAHB, GAS6, P3H3, UPK1B, CD86, FRMD3, MFGE8, TNC, DMKN, LGALS9C, TCEAL3, LRRC75B, ANXA6, MCOLN3, IL17RD, KCNG1, CDH12, INHBA, APBA2, EDARADD, GPR158, ERG, TMEM98, LRRC8C, FABP5, ADAM22, RAB17, LIX1L, ADAMTS19, KRT13, TMOD2, ICAM2, TFF3, OR56A3, CYP27C1, KRT79, KRT17, SLC16A14, ALDOC, VIPR1, APOL1, SCGB3A1, SYT8, PRODH, PTCHD4, CA13, CHRDL1, TMCC3, FUT9, SAA1, GFI1, NRG2, MALL, TFR2, TCEA3, DHRS4L2, CRIP2, ME2, RAC3, ADH4, PGR, HLA-F, CPT1A, BRINP3, FSIP1, OTULINL, SOX2, IBSP, ARHGAP29, FAM53A, ACOT1, ABTB3, SYDE1, ZNF136, MCTP1, VASH2, MMP12, ARMCX6, DDX3Y, RAET1E, USP9Y, SLC16A5, PLSCR4, RPS4Y1, BCL11B, TCEAL8, GBP4, TRAM1L1, ATOSA, TUFT1, TMEM132A, CHST9, NINL, CSDE1, LIPI, SLC27A3, H1-5, FAM124A, ZNF253, COL6A2, DNAJC22, PKD1L1, TTC39B, NDRG4, KRT15, HOXB2, SYT12, MYO5C, ITM2A, TXNRD2, DUOX2, FADS2, IFIH1, LURAP1, SFMBT2, KRT6B, PCDHB10, COXFA4L2, SACK1C, SLC25A4, AOC3, LPAR1, FBXL16, FKBP7, USP6NL, ECI2, SLFN12, SGCD, MRC2, ABCA6, NDRG1, GRIK2, ACTA2, ASAP3, UGT1A10, FYN, DEGS2, ANO1, ZNF287, TMEM231, LOXL4, GSDMD, CNTNAP4, TUB, PLEC, ZNF573, ANXA8L1, SH3PXD2B, S100A2, MYADM, CPED1, ISG15, FKBP1B, LY6E, PCDHGA1, PLEKHG7, MOCS2, ARL4D, KRT10, GNAT3, KIZ, CCDC3, SYNGR1, HOXB8, MSI1, MUC4, USP2, BASP1, HOXA13, TRIM31, ZNF44, RSPO4, TAGLN, RGPD2, PCDHB8, RGS14, DLX1, BARX2, CSF3, TSPAN9, CILP, EPHX2, MDGA2, IL1RAP, SCNN1A, CYP4X1, BCAT1, C1QTNF3, INTS6L, IL23A, FOXF2, MLLT11, IDO1, LARP6, SLC25A2, PDGFA, BST2, MAGEB1, SHFL, SLC2A12, ALDH1A1, TMEM236, SHISA2, EGR3, IHH, NEK3, RASGRF1, TUBA1A, IL1RAPL2, CHIC1, LPIN3, THNSL2, CHN2, HFE, AMZ1, TFF1, CYP1B1, TIAM2, SOX21, C1QTNF2, NPTX1, GAB2, FAS, GLI1, COL4A2, MMP10, TM4SF19, FBXL2, CNTNAP1, CYGB, PPM1N, YPEL3, FGFR2, STAM, MAP7D3, MSI2, KLHL13, ITGA1, KCNJ5, IL27RA, PAX3, MECOM, HOXD13, HS3ST6, MARCKS, XAF1, CLEC2D, ZFP30, TMEM25, BAALC, GGT7, TP53AIP1, ASTN2, FHAD1, MYO5B, IFNA1, DEPP1, SHC3, IFITM2, RUNX1, FMNL1, NPBWR1, LMO1, SLC2A3, KLK6, ZNF513, INPP5D, KLF13, CAMK2N1, FBLIM1, BATF, GSPT2, SLC7A8, NFATC1, PLAAT2, RASSF5, TEX9, TIPE1, AFAP1L2, TGFB1I1, STK40, UPK1A, MYH16, GABBR2, LGALS9B, TRABD2A, ZYG11A, CYP24A1, MDGA1, DAB2, DPY19L2, MCOLN2, NEO1, NBPF4, ASPHD2, SOX7, CDKN2C, AKAP12, MSN, ZNF559, TNNT1, UPK3B, HLA-E, GPR85, TAS2R50, GALNT13, MAMLD1, MFSD12, NT5M, NT5E, SBK1, BCL7A, MUC2, ROR1, SLC16A12, PRR15L, CCDC136, MYO3B, POLD3, FNDC10, PKDCC, ARHGEF37, PITPNC1, DOC2B, PURG, PDGFD, TREM1, TSHZ2, SLC25A29, EMID1, MITF, ZHX1, SAA2, S1PR5, PTK7, RARRES1, KCNK5, KCNQ1, ZNF20, PYCARD, SLC16A1, TYMP, LAMB3, SPARCL1, ARHGEF9, IL32, CCDC88A, PDE10A, IRF7, BCHE, BTBD16, CAMTA1, C7orf33, DDX60, DORIP1, NMU, PKIA, HHEX, CELF2, SCARF2, PEG10, MIMS2, PIP4P2, JHY, SERPINB4, DLG4, BHLHA15, APLF, PI3, RAMP1, DLL3, ZSWIM5, LARGE2, HCAR3, LRRIQ1, GABRQ, PPP1R3C, MSRB2, ADH7, SOX15, HDGFL3, RAB29, CACNA1D, BFSP1, CACNG4, CHST3, LHX8, GDA, NUPR1, BBS5, ZNF583, POU2AF2, DGLUCY, ZNF251, CCSER1, EPHB4, CGB7, OLR1, GNB4, SUSD4, NR2C2, ZNF785, ETNK2, SLC28A3, CES4A, WNT10A, ARHGAP22, TRIM61, GIMAP2, ASB9, MMP14, MAGEC1, RBM43, IRX5, CCDC190, ZNF607, CLCA2, PCDHB13, NUAK1, COL6A1, CTSF, GSE1, CKB, LRFN3, SLC27A6, EPHA4, GSTM3, NES, INSL4, SERPINB2, RNF130, PLAAT3, OLFM1, HERC6, ANGPTL4, BMERB1, APOBEC3G, MCF2L, SATB2, HS6ST3, SLCO1A2, MMP2, FUT4, RAB3IL1, CXCL13, PRKX, COL17A1, LRP3, CALD1, DLL1, SCUBE2, ARMCX3, POFUT4, EYA2, NOTCH2, JAG1, PROS1, NAGS, TCEAL9, LSP1, ATG9B, HTR7, CFAP20DC, BEND5, CD109, PM20D2, ACKR3, TPM1, STAG2, LEF1, MAP9, CALCRL, MICB, EPSTI1, DOCK11, MPPED2, TCN1, SLC52A1, OSMR, ACO1, RDH10, TRIB2, FLVCR2, HK1, ADAMTS1, PALMD, PAPPA2, PLTP, PRSS23, PIK3R1, CXCL10, ERBB4, PXDN, S1PR3, IQSEC1, ZNF100, CFI, CXCL17, CASKIN1, LRG1, OBSCN, NGB, PNPLA1, ALDH1A3, C1RL, GLUD2, WNT16, ZSCAN12, ARHGAP25, TBC1D30, ISG20, COX7B2, ADAMTS13, SERPING1, TOX, NEGR1, NLRC5, LAMC2, LTBP4, PADI3, RTN4RL2, CGB5, TMEM47, GLIPR1, SV2A, PRDX1, ALKAL1, DMRT1, BCL2L14, CHST15, SLC29A3, EPS8L3, DMBT1, PCDHGA9, CD96, TRNP1, AXL, GPR176, ZNF699, B4GALNT1, L2HGDH, STC1, FKBP11, CAPS2, MET, NUP62CL, USP53, KLF12, BCL11A, ANKS6, PCDH18, SERP2, SYNPR, NPDC1, ALOX12, SPRR2D, FAM228B, DHRS3, CYRIA, EGFL6, NPAS2, GDPD3, TMCC2, PLEKHA4, LGR6, GTSF1, ANKRD37, PTX3, INKA1, LYL1, XK, PCDHB15, GANC, FGF1, MAGEA10, SMC1B, GGT6, LY6D, SGK2, RNF180, SH3BGRL, SERPINB13, BNIP3, IFI44, HLA-DPA1, CPA4, TSPAN10, GPX8, GJB5, MSMB, COL7A1, UBD, POU2AF3, PTPRS, SLC15A3, GLI4, PSTPIP2, RASSF1, TLR3, SLCO1B1, SNPH, LUM, MT1F, SERPINA3, AMTN, COL27A1, ABHD6, INAVA, ZNF30, GPR62, THBD, WHRN, TNK1, CP, LTBP2, IGFBP2, PODXL, CRISPLD1, SLITRK3, EBF4, SPOCK1, PPP1R9A, PLA2G4A, TMTC2, SGTB, MAGEA1, PDZK1, SASH1, SLCO4A1, TRPC1, IMPDH2, PLAC8, WDR41, GBP1, GJA3, TMPRSS11D, RHOF, TNNT3, DEFB4A, ZNF347, SCN5A, LTK, CLEC2B, UBE2L6, F2R, SAMSN1, KRT78, TMPRSS11A, GFRA2, MTMR8, OAS2, IFITM3, CLU, SLC36A4, KCNF1, HERC5, CCDC74A, TMEM254, MAP2K6, EFNA1, MAGEA9B, DPYD, PEX11G, CCND2, SH3PXD2A, HMCN1, INSYN2B, MGLL, HAPLN1, DUSP5, EPHB2, RIMS2, LURAP1L, ZNF846, GAA, FAXC, SPINK4, PRKAG2, AKR1C2, SORT1, DEFB1, ATP2B4, KANK4, CTSV, NUP210, MOGAT2, GBP5, CALHM5, FABP4, YJEFN3, SYNPO, FAT4, ESAM, CDH26, TMC5, AKR1B1, LYPD6, ARK2C, SEMA4A, OSBPL5, LRP12, LRRC34, SEMA5B, IRX3, ABCA10, THSD1, KDM2A, MSMP, ZNF618, KCTD15, ENPEP, ZFP90, COL12A1, EMB, CEP15, NCF2, FMN1, SH3RF2, TGFB3, FES, KYNU, RNLS, TNRC6C, CDON, KLF2, SYNE3, ZNF773, NKD2, PARD6G, PYROXD2, CXCL14, GOLT1A, PTPRG, SULT4A1, MSRA, SULF1, DERL3, KCNN4, TMEM163, LRIG3, CXCL8, ZNF853, L3MBTL4, ACACB, LDLRAD4, SLC9A4, SELENOW, TMEM125, DDO, C1R, ADAP1, SNURF, PRSS12, CDKL1, ABR, FLI1, CREB3L2, PSAT1, STXBP6, LRP4, PCDHB16, ITM2B, AGMO, SYTL5, CXCL11, KRT4, LSM3, IFI27, ZNF532, CDKN2A, AWAT2, TLR2, PACRG, PGBD1, SNTB1, NPNT, ZP1, BDH1, KRT14, PROCR, PAX6, TREM2, FLRT2, MEIS1, MX2, SEC14L4, TP73, OR11H12, EPB41L3, PROSER1, CACHD1, VPS37D, ABCA9, PLAAT4, APOBEC3F, TNNT2, ADAMTS15, ASB15, TMEM52B, CST2, OASL, CDC14A, GPC2, KCNK13, SAMD5, ACSL1, FAT1, STARD5, APCDD1, MR1, ATP8B3, CCL20, CXCL12, HCAR2, ZNF804A, TOX3, OLFM2, GPM6A, RNF152, CCDC144A, DENND2B, CDKN1C, EPHB6, ROS1, ZNF385A, ZNF154, STX6, CLEC7A, SPARC, ZNF91, OR6C70, MAGEA2, RAC2, BEX1, RASL10B, CRACR2A, IL17RE, TRAM2, TENM2, ZFAND4, HEG1, HEXA, LRIG1, NRG1, YBEY, AK4, INSR, EFNB3, HLA-B, PCDHB5, ETV7, BDKRB2, MATN3, ABCB11, ZNF256, TMEM150C, EIF1AY, RAET1L, SCML1, PODNL1, ARL4C, SOSTDC1, WLS, TP53I3, ZNF528, KIAA1549L, GPR160, CR1, MORN3, KRT23, FOXF1, MYO1B, TINCR, NRCAM, SULF2, HAS2, DCP1B, LRP1, SMO, PRDM5, DKK4, GLIPR2, GALNT5, S100A8, PRUNE2, HACD4, MAGEA2B, BMP7, PROC, OR10H1, FLRT3, TMT1A, ST6GALNAC1, EN2, CYP26A1, FOXJ1, NEURL2, TNFRSF19, FAM149A, SEMA3E, HES2, ANXA9, H4C9, INHA, SEMA5A, PTPRQ, CEP41, FRAS1, SORL1, PARP6, IFIT1, KCNK3, TRPS1, IGHMBP2, SAMD9L, DHX58, SNCG, TK2, HHAT, SCD5, RASGEF1B, S100A7, MFSD2A, FCGR2C, SLPI, RAD9A, IL33, PSMA8, IRS1, LPCAT2, HSF2BP, PMM2, ZNF711, SOBP, EXOC3L4, DSC3, IL1RAPL1, NOS1AP, IRF9, KIRREL1, DSG3, ZFPM2, LYNX1, SMN2, IVD, C11orf86, CLCA4, METTL25, C5, ASIC3, FAM78B, KCTD12, ATAT1, TPCN1, IRAG2, CYP2J2, TAP1, RGL3, IL20RB, IFITM1, PPARG, ITPKA, NEFL, HID1, VSIG10L, CD82, CPE, CASP14, IL7, PDGFC, RPS6KA6, C16orf54, GAL, LONRF3, PTP4A3, CEBPD, TAS2R14, RGCC, ZBP1, TCF7L1, CPNE7, PLCH2, TMEM45A, RASSF4, BEX3, HOXC9, ANTXR2, RNASE7, CD47, JCAD, NPL, PAQR5, PPP4R4, NBPF6, CCDC102A, EVC2, PALS1, CIBAR1, ATP2A3, FSTL4, SIRPA, NKAIN2, RASGRF2, COL5A2, FADS1, EEIG2, HS3ST1, LRFN1, MCC, ATP10D, P3H2, GKN1, RBMS3, ZNF114, PKP1, AQP3, ISM2, CNOT4, ARMC9, EPHA3, EXT1, ORAI3, ARHGEF35, DUSP23, NDNF, LAMB4, NOD2, SLC45A4, ENO2, DACH2, TSPAN7, H4C11, RAVER2, HDX, WFDC5, DCN, PARP9, SEMA6A, POGLUT3, ALOX5AP, SLC24A3, HLA-A, SLC14A1, SLC6A6, MICAL2, ABCG2, GNG4, GPNMB, TRIM47, ANGPTL2, SCGB1A1, PIK3C2G, SPOCD1, KRT6A, PARM1, WNT5B, IFIT3, TMIE, GAREM2, ULK2, PLEKHG6, JAZF1, MTSS1, CPNE8, TACC1, CT45A5, SERF1A, ITGB8, PIM1, TPST1, LIMD2, IFNA13, DSEL, PLK2, HCAR1, CFH, SYNPO2, DRD5, ZNF850, OR6C2, HIP1, PYCR1, WNT5A, ADCY1, S100A12, ARHGEF10, CPS1, KIF26B, GNAZ, GLB1L3, ACOX1, FGFBP1, TLCD4, MT2A, MVP, SERPINB3, C2CD4A, FST, PHLDB1, ZC2HC1A, REC8, ELN, RORB, IGFBP5, GALNT14, BMP6, CD81, DNAH17, ZNF93, TNIK, PTPRH, ZNF320, MSX1, CA2, AADAC, RGS6, FLYWCH1, BMP4, TRPC3, CSF1, PNCK, HMGN3, PCDHGC3, TEAD2, CD99, ZNF703, EPDR1, PGLYRP4, S100A9, CATSPERT, ABCC4, IGSF10, ONECUT2, OLFML2A, ZNF563, MAF, UNC5C, HSD17B3, TRANK1, ZNF608, SPINK5, PRSS8, GPR161, MAGEA12, ECM1, MYLK4, MIA, KCTD19, APOL3, IFI44L, WTIP, PCDHB11, LRP1B, PJA1, SARM1, IQGAP2, HOXD9, GOLGA7B, SIX1, ANXA10, REPIN1, CMPK2, APOA2, HOXC8, TMEM229B, SCARA5, TSSK1B, MSRB3, H4C12, OSR2, PCDHB12, AIM2, SHH, MAB21L1, PPM1M, NSG1, PECAM1, DZIP3, TMPRSS4, PPFIA1, SESN3, BCOR, KIAA0319, PKN1, IL1RN, MAML2, ANXA8, CGB8, ZNF229, OR5H2, PGAP4, ST6GAL1, TGFBI, CELSR1, WNK4, ANKRD65, SLC4A11, CCL15, ZFP41
Column: mmc4.xlsx-Supp_Table_5-Unnamed_0

Genes (1115): RNF157, LIPI, CTHRC1, ATP2C2, PRSS21, SUSD2, SLC16A10, LRRC8D, MYOM3, TRIM2, CARD18, PAPSS2, FAM50B, COL17A1, RDM1, TNS1, SULT1C2, TIMP1, FOXN1, BMP4, ELAPOR1, ADA2, MFAP5, EPB41L5, RNASE1, ZNF665, DLL1, DOC2B, DLX6, APOC1, TBX2, CCN6, TRHDE, PON3, PWWP3B, HNMT, PRDX2, SYT10, QPRT, SPINK1, ARHGEF26, PDE10A, MYO3B, SFTPD, PPP1R3B, ENPEP, RHOBTB1, CBX2, KLK5, IQGAP2, PPM1H, FAM228B, ZNF347, COL9A2, RPL5, CHN2, MSI1, ANK1, NR5A2, DAPK1, SEMA3E, ITM2C, PSG5, RGS16, ISL1, LMO1, PITX1, CDHR1, SLC14A1, CELSR2, DPYSL2, FRY, TGFBR2, UGT1A9, BCHE, ADAMTS7, TSPYL5, UAP1L1, CWH43, MOGAT2, FAM167A, SLC9A7, CACNA1D, MAFB, OGDHL, TMSB15B, CD6, GAST, ANKRD65, PGLYRP3, SHISAL1, HSD17B6, ZNF470, TBX3, EEF1A2, NKAIN1, CD69, ZNF93, GPRIN2, QPCT, CALB2, CFAP251, CYP4V2, NES, NPTXR, CAMK2A, CLXN, DSG4, SCN5A, ALOX5, GLRB, ACTA2, HS6ST3, OTOP3, ALOX15, F2R, MAGEA3, GSDMB, LUZP2, EDARADD, SLC15A3, SHISA2, CNTNAP3, PDE8B, GAD1, RINL, ANKRD33B, MAB21L1, SLC1A4, FUT9, DPYSL4, KRT6C, PECAM1, ALDH1L1, RBPMS, MFAP2, ST8SIA1, FOXC2, TMEM106A, HP, PLCXD3, PRDM6, SRPX2, DHRS2, LIMCH1, CA2, SLC15A2, DEGS2, COL5A2, UPK2, GFPT2, ZFP82, AMH, TCN1, MGLL, RNF148, LY6G5C, BAMBI, AASS, NEFL, AKNAD1, KRT1, DMKN, GALNT14, ZBED2, DRC11, ZNF614, SAMD5, RASGRP1, TSHZ2, UGGT2, OXGR1, BCL11A, PCOLCE2, HSH2D, FAM149A, PSG3, FAXDC2, ZNF132, SESTD1, COL13A1, ZIC2, KLK8, SPON2, SAMD12, KLHDC7A, CMTM7, ZNF606, HOXD3, CCL28, PBOV1, TRPS1, NRIP3, SLC16A2, LTBP1, SRGN, DNAJC22, CFH, CCNG2, NLGN3, KLK10, GPRIN3, KLHL35, LARGE1, TREM1, ALDH2, KRT10, PDE7B, SLC6A15, OR8D1, NYAP2, MYLK, ATP2C1, WNT2B, TTLL7, RASSF2, ELN, ALDH7A1, PRRX2, SEC14L4, FOXD4L1, PKIA, EVI5, ZNF585B, MYO1C, TRPC1, AKAP12, MOCS1, BATF, C1S, NID1, CRYAB, MUC21, SOX18, IDUA, EPHX4, FOS, ZIC5, H2BC3, C3orf70, ACOXL, SERPINB13, TTYH2, UGT1A8, HSF2BP, KLHDC9, PDLIM4, PLEKHG1, ABCA13, HHEX, COL3A1, CPA4, ENG, APOBEC3A, PTTG2, OR8B8, SOX4, SLC47A2, HSPA2, SPP1, ZNF704, UGT1A6, MBD5, OTOP2, TMEM163, SLC19A3, NBEA, PDGFD, TREM2, AADACL2, FBLN5, PIK3CG, KCNS3, RARB, HS3ST5, KRT8, CCBE1, DSCAM, H1-1, GDF11, MAGEA4, MYBPC1, LCK, GABRA3, PGLYRP4, CRACD, SDC2, B4GALNT2, NPBWR1, RPH3AL, VSIG2, PLIN4, RAB38, C16orf86, CCDC8, CTNNA3, ZNF595, FAM53A, SERHL2, CAPS, CAMK1D, MT1E, HTRA3, CTSE, S100A4, TMEM63C, LGI3, MTMR8, CCR7, IL1R1, BTBD8, MID1, PADI4, AGAP2, FXYD6, LRRC24, CLSTN3, LYPD6, CLDN4, SYCP2, GNLY, TLE2, RAB42, FAM171B, NKD2, EPOR, FAM171A2, WNT5A, LRRC75B, FARP1, SLC5A7, KLRG2, ARFGEF3, HPSE, EFCAB10, CSTA, TMPRSS4, ANO1, KLHL3, KRTDAP, KSR2, CP, SPOCK3, PACRG, HIVEP3, ZNF350, RGL3, CPPED1, RCSD1, TMTC1, TRMT9B, CAND2, DAB2, SLITRK6, JPH4, ZNF69, RASSF6, EPHA7, WDR47, CCL26, KRT9, TNFRSF19, NKX2-5, CGREF1, FCGR1A, DACH2, KRT20, CEP15, CYYR1, TCIM, SPRR1A, CTSC, UGT1A1, FAR2, ODF2L, KLHL23, CDK15, LIPC, ZNF90, CAPS2, EPOP, PHYH, MSX1, MPPED2, PTPRQ, TLR4, SPAG16, ISM2, VSIG10, NFIB, TMEM254, SORCS2, PADI3, RTKN2, OR13H1, MTIF3, HACD2, WSCD2, ZNF528, GREB1L, PRRT1, RBP1, PEG10, PPFIBP2, ZNF853, IL16, PDGFRL, CCDC146, DNAI4, KLHL4, PI15, EOMES, ASIC3, ESPN, PLCE1, TBX18, ABR, ZEB2, GPR27, TPRG1, ZNF229, DNAJC6, KLK13, GAS1, KLF8, HAVCR1, MXRA5, INSL4, SH2D5, TPD52L1, ANXA10, PTPRM, LGR5, GABBR2, TLDC2, DRC9, DR1, PCOLCE, BMP3, ENPP1, TGFBR3, SPRR2E, DIPK1A, ZNF880, SERPINB9, CDH26, CMKLR2, OR8B4, CRLF1, ZNF615, PYGO1, ACP5, PLXNA4, RALGAPA2, PCDHB14, MORN3, KRT15, PGCKA1, ARSI, KLK9, NEDD9, TBC1D30, FAM3B, CT45A1, UGT1A4, ITPKA, C7orf57, MT1X, OR8G5, SESN3, PSCA, ZSCAN18, ABCA9, SEMA3D, MPV17L, REN, DAGLA, PLA2G2F, APLP1, ZNF792, PEX11G, LOXL4, RAB30, RNF220, SPRR1B, CA9, CD96, KLK14, CCL5, NOSTRIN, CRISP3, MEX3A, HOXA13, OGFRL1, NLGN2, KCNF1, KATNAL2, PLIN1, ZNF300, APOBEC3D, CX3CL1, CXCL13, IL1R2, NALCN, KRT14, SDR16C5, MAOB, CTSK, PCSK5, RIPOR3, BCL2L14, FCRLB, RHCG, DNER, LBH, FOXA1, TLCD4, LAYN, ENO2, C1orf21, EN2, SLC4A4, MN1, CERS3, EQTN, NRGN, CLDN3, PCDHB5, CNTN1, MAGEA2B, ST3GAL1, ADAM23, GALNT5, SOX21, GASK1B, KCNQ4, RGS20, PLTP, PKN3, ARID3A, EMX2, XKR6, NCF4, KRT18, WFDC5, MNX1, LONRF1, CAPN12, MARCKSL1, SUSD3, ZNF682, TFPI, PNCK, LTB4R2, ZNF486, NXT2, PALM3, MGST1, ZNF883, DKK3, ZNF613, ROBO4, TMPRSS2, UGT1A3, UPK1A, ADORA2A, ZNF585A, CAB39L, EFNB3, ELL3, MAML3, CDA, UPK1B, TNFRSF21, EYA2, RFTN2, FSCN2, PHETA2, AGMO, PNMA2, SPOCD1, TMPRSS11D, CDH10, S100P, TOX3, STK32A, HCLS1, ADAM28, KCNG1, TANK, DLL3, SBSN, GPR160, FYB1, UBE2E2, SMPDL3B, EFHC2, GPC2, CD14, DEPTOR, CGB8, LIPE, RIPPLY2, SYTL4, MAGEA11, GLCCI1, TBX20, FBXO32, SLC1A1, NAA16, SALL4, CRYBB2, CAVIN3, PSMD5, DACT1, CEL, CTSS, ASTN2, FGG, TFF2, GHR, VANGL2, PDE3B, GPSM2, ABCA6, LDLRAD3, NTRK2, GLB1L2, ACSM3, FGFR4, DSP, CCDC160, ZBED3, RUNDC3B, VPS37D, PAG1, PLB1, CTSH, BSCL2, ZDHHC2, SLC15A1, ZBTB46, CIDEB, ZNF285, MECOM, DOK1, NGFR, KCNJ11, DLX3, VGLL1, CT45A5, PCDHB2, FOXE1, ZNF582, NR1H3, LCE3D, ETS1, SLC7A11, HLA-DPA1, CD3G, ODAM, F2RL1, KIF26B, MAN1A1, RIMKLA, ATP1B3, FDFT1, CGB5, SYT12, NEIL1, COL4A4, HOXD8, TCF7L1, MYT1, ACP6, CHI3L1, STX1B, GGTLC2, BCAR3, FXYD5, BST2, TBX1, CST1, ENPP4, KCTD12, B4GALNT4, PARM1, SLC10A6, KCNG3, CCSER1, CCDC7, POPDC1, ZNF254, BHLHE41, SLC43A3, PLIN2, TMEM74B, ELOVL6, TBC1D31, UNC5C, TLE6, ZNF532, RAPGEF4, CDKL1, HAS2, MSX2, SIMC1, CEP85L, HLA-DRA, LDOC1, CCDC80, CLGN, RAPGEF5, CCNA1, FXYD4, SBK1, GJB4, UBE2U, CYP4F2, GPR155, TMEM255A, HSPB3, DNAJC12, CDH22, LTF, SERPINB11, NOS3, ACADL, RAB3IL1, TC2N, CCND2, PTN, GMFG, ZNF649, TMEM170B, SH3TC1, SVIP, LPIN2, ESAM, EFEMP2, TH, IL2RG, PTGS1, H3C3, VWDE, CCDC88B, WNT4, BNC1, MACC1, PNLIPRP3, CABP1, PRKD1, KIF5C, FAM171A1, PKP1, LIMS2, VWA2, PPP1R9A, COPZ2, PRKCQ, CCDC183, FNBP1L, MAGEA2, TBC1D1, KRT19, CCL15, DUSP2, TFF3, GPX7, AQP5, CDYL2, AMOTL1, NRTN, ADH7, COPE, KRT7, KRT16, ELF5, ARHGAP42, SNURF, LONRF3, CHST3, IRAG2, FGFBP1, IL36R, HOXD13, FAM174B, POPDC3, ITGB2, PCDH9, FLVCR2, HEPHL1, RPSA2, LRP1B, CDC42EP5, BCL2L10, HS6ST2, SULF2, RND2, NKAIN2, HENMT1, TMEM238L, DCAF6, TENT5C, ZNF583, COL4A1, PCDHB4, ATP2A3, STOM, PSG1, JADE2, PAQR6, ADAMTS19, TMT1A, MUC2, PLCB4, ZNF737, DUOXA1, CPNE7, MELTF, PSG2, NECTIN3, HLA-B, COL4A2, SFMBT2, PAPPA, KLK12, LGALS7B, MAL, KCTD16, GLT8D2, LRRC37A3, HLA-DRB1, PRKG2, AXL, DYNC1I1, ADRA1B, GATA3, DPYSL3, EBF4, ADHFE1, DCUN1D5, PRAME, FBN2, BAIAP3, ME3, HCAR1, ARHGAP29, AIF1L, MYBL1, EGLN3, SATB1, NNMT, PIM1, ANKRD29, TDRP, MCF2L, LTB4R, SLC22A3, RPS6KA6, KLK7, PLCD4, FAM184A, GCNT2, DCLK2, ZNF256, SPEG, ERBB4, MSRA, TUBA1A, FAM47E, RNF133, KLF9, DMBX1, MFAP3L, HEG1, FGD2, GDPD1, MYO5A, KCNMB4, ADTRP, EPHX2, ACSL5, ZFHX2, CPAMD8, SMIM5, KCNH3, ICA1, LCE3E, STS, HOXD4, CHSY3, IDO1, FOXF1, ASAH1, AKR1C2, HSPA12A, TACC3, CXCL14, FBXO17, KLHL13, GBX2, S100A7A, LCN9, MILR1, SLC9A2, CT45A3, TDRD5, CDH11, NCAM2, BMERB1, SAGE1, FN1, SCML2, TMEM47, PTPRZ1, MEIS3, SGCE, CTSW, UGT1A10, ADAP2, DOCK8, S100A7, COLEC10, ZNF718, TENT5B, INSR, CASQ1, IKZF3, SIDT1, BCAT1, LYNX1, AOX1, CADPS2, APLN, MACROD2, ZNF415, SERPINE1, SCARF1, ZBTB8B, PROCR, OR5P3, CXXC4, COMP, IL9R, CHRNA5, DKK4, GRK3, ZFP57, EFEMP1, GPC4, MIA2, MLXIPL, CEACAM19, ANGPT4, FABP4, DLK2, AGR2, ZNF85, MAGEA6, CPQ, AMIGO2, KRT38, EVPLL, ZNF506, RGS17, DCN, SCN1B, DNASE1L3, MAMDC2, FGF2, GBP6, APOL4, PRKCB, NEURL1, NPR3, COL5A3, KCND2, ZNF793, TWIST1, ZNF717, MMP3, NGEF, TSPAN12, PKNOX2, EPS8L3, RHOU, EPDR1, RUNDC3A, TGM1, ADRB2, ARL10, DEPDC7, GCNT3, FAAH, ATP6V0E2, IP6K3, CH25H, ATP6V1B1, CYP2J2, PROC, AMIGO1, ADGRL3, THSD7A, LGALS9, MLPH, EFNA2, SHH, VGLL4, ANO5, DNAH7, SEL1L3, ITPR1, SHOC1, CXCL1, SYT15, VASH2, SRPX, IRAK2, SEMA3C, PLEKHA7, MCAM, CAVIN2, SLC2A10, EPHB6, TNNT3, SLC27A2, PGF, CRACR2B, TCEA3, AFAP1L2, MLLT11, FST, NR2F1, PIWIL4, RHBG, RRAGD, SOSTDC1, NRSN2, CPE, MT1M, SPINK4, NICOL1, AKR1C3, NAALADL2, PAPLN, FCMR, MOB3B, RPTN, GJA5, KAZALD1, S1PR4, IGFBP7, ACSM6, MACROH2A2, GDF15, CLCN4, SEMA6D, OR8A1, SERPINB10, TFF1, RAB17, SIGLEC15, INHBB, FSTL4, SDK1, CYP3A7, PTGS2, ZNF850, ZNF610, BOC, NME4, EPHB3, ZNF804A, CSPG4, TSLP, TGFB2, NREP, PDK4, ARHGAP40, FCGBP, NGF, LOX, MUC20, WIPF1, ARHGAP44, POU2AF2, GDF7, ZNF879, CAMSAP3, HOXD9, ABI3BP, SEMA7A, GLI2, GPX2, CD52, KRT6B, ANKRD44, TRIM55, CRYL1, APOD, TSPAN8, SEMA6A, LMO3, SH3BGRL2, FZD10, RASAL1, ROR1, PRR15, CARD11, CSAG3, RDH12, BTBD16, GNAL, BARX2
Column: mmc12.csv--Unnamed_0

Paper: PMC11782912 (part 2 of 2)
